Paper: PMC8048608
Gene lists read by software from the paper's tables and supplementary files (Rummagene). Names were converted to human gene symbols, whatever the organism studied; row order is not kept.

Column: HEP-73-1105.nxml--Gene
Caption: (UPR) were significantly down‐regulated in the high‐risk patient cluster (highlighted in red in Fig. **3**)  Top Differentially Expressed Genes in Patients With High Risk of Clinical EventsEIF3EARHGAP5AGRNCEBPZOSCEP170BSBNO2EIF4A2NOTCH1GRK2HCFC1CEBPZPIEZO1MCRS1ACAP3GOLGA3TECPR1FANCLAUHFLIIMICALL1
Genes (20): ACAP3, AGRN, ARHGAP5, AUH, CEBPZ, CEBPZOS, CEP170B, EIF3E, EIF4A2, FANCL, FLII, GOLGA3, GRK2, HCFC1, MCRS1, MICALL1, NOTCH1, PIEZO1, SBNO2, TECPR1
